Source: Rummagene, which extracts columns of genes from supplementary tables. Genes are given as human symbols even where the study used another organism, and not in the table's order.

Genes (5): IL13 IL17A IL22 IL4 IL5
Column: medsci-07-00033.nxml--Cytokine_1
Caption: IL-12, INF-γ is imminent, while in UC IL-13 is the most abundant [85,86]. (See **Table 1**)  Cytokine’s profile in Crohn’s disease (CD) and ulcerative colitis (UC). IL: Interleukin, TNF: Tumour Necrosis Factor, IFN: Interferon, I: Increased, N: Normal. Information based on: [82,83,84,87]IL-5IL-13IL-17IL-21IFN-γIL-4IL-22

Paper: PMC6410300
